Paper: PMC4592262
Gene lists read by software from the paper's tables and supplementary files (Rummagene). Names were converted to human gene symbols, whatever the organism studied; row order is not kept.

Column: pone.0139711.s008.xlsx-Table_S3-Table_S3_Summary_of_meta-analysis_and_publication_bias_results_results_for_all_models_of_all_SNPs
Caption: as well as Egger’s test for publication bias results can be found in the **S4 Table**  Summary of meta-analysis and Egger’s weighted regression test results for all statistical models of all analysed SNPs.(XLSX)  Click here for additional data file
Genes (6): TLR6, TLR9, TLR1, TLR4, TLR8, TLR2
